Gene lists read by software from the paper's tables and supplementary files (Rummagene). Names were converted to human gene symbols, whatever the organism studied; row order is not kept.

Genes (5): ATP5MC1, NDUFA3, NDUFAB1, UQCR10, TIMM10
Column: fgene-14-1186317.nxml--Symbol
Caption: using the 2−ΔΔCT method (Wu et al., 2022). The primers used are listed in **Table1**  Primers for quantitative PCRATP5G1NDUFAB1TIMM10UQCR10NDUFA3

Paper: PMC10160377
